Paper: PMC7933494
Source: Rummagene, which extracts columns of genes from supplementary tables. Genes are given as human symbols even where the study used another organism, and not in the table's order.

Column: mmc1.docx-0-Gene
Caption: Supplemental Tables S1 and S2
Genes (7): ACTB CYP7A1 HMGCR LDLR MTTP SCARB1 SREBF2
